Paper: PMC12238187
Gene lists read by software from the paper's tables and supplementary files (Rummagene). Names were converted to human gene symbols, whatever the organism studied; row order is not kept.

Column: 13402_2025_1057_MOESM3_ESM.xlsx-Sheet1-Gene_ID
Genes (700): DHCR7, THEMIS2, TNFRSF10B, FCRL5, ARHGEF1, RBBP6, GTF2H2, MFAP1, ARL2, KCNAB2, MRPL4, SLC25A13, MAP4K4, SART1, SNRPC, LAMTOR1, PLEKHA6, IFITM3, RANBP1, CACYBP, PTPN14, CRNKL1, TNS3, USP24, CDC40, EMC7, TRIM28, PTPN23, LBR, ATXN2L, NCOA5, MYADM, PSMC4, UNK, SRRM2, LSM4, ADAMTS1, FAM171A1, ITCH, DSP, ENDOD1, RHEB, STRIP1, EFHD2, WASHC1, SMC2, PRMT1, NUP85, NAMPT, RBM12, RAB34, EIF4E, NPEPPS, ELOC, HSD17B12, ATG3, SFXN1, IL13RA1, BTBD9, PDCD6, FAF2, TOLLIP, SRP68, CSNK1A1, TGFBR2, PTCD1, TRMT10C, TMEM97, PTPRE, LAMC1, F13B, OSTC, PGAM4, YTHDF1, RNH1, TALDO1, PRPF6, RBMS3, PFKFB3, NOLC1, RB1, PSMC3, PPWD1, HSPB1, LDB1, MRPS25, ARL1, CNOT1, NQO1, COL1A1, CLTB, PSMA4, DDX52, COL2A1, LAPTM4B, MRPS27, ALMS1, MAP1B, ITGB1, MTREX, CALCOCO1, MRPS34, CALCOCO2, NCBP1, CPSF4, N4BP2, SSBP3, SPAG5, BMP2K, MCM2, DYNC1LI1, NUTM2A, SPOP, GFPT2, MRPS5, DDX19A, AP2S1, SEC22B, MKI67, RAB38, SEC16A, KLHL12, ERH, TARDBP, SF3B2, SH3BGRL2, NDUFA5, MT-ATP8, CTSB, AP2B1, TRUB2, PGAM2, IPO9, DDX27, EIF6, PYGO2, DNM2, SNRNP200, ACAD9, RAB29, CENPF, TECR, EIF4ENIF1, NEK7, ISY1, SLC25A1, FARSA, ISOC1, EIF3E, PCF11, MAGOHB, EMD, SLC35B2, MRPS35, NOTCH2, SEC61B, TRAF2, NEDD4, PFDN5, OSBPL11, AP3S1, GAR1, TCAF1, FKBP1A, DHCR24, IFI16, AFG3L2, SMTN, VPS4B, STT3A, PRKAR2A, ELMO2, SEC13, PTCD3, NDUFA9, TIMM23, TRPM7, FIP1L1, SF3A3, CDK5RAP2, OGT, CLDN11, RBM25, NDUFV1, XPR1, ABCF2, FAR1, AKAP8L, SLC16A1, VAT1, SQOR, SACS, TMEM43, CLUH, SEC24C, MPDZ, CAPRIN1, EIF3C, SPTLC1, PPHLN1, VPS35, EPS15, GNA13, SNRPD3, PUS1, CUL3, SF3B3, ATXN10, SHBG, CNOT12, NSDHL, GCN1, HADHA, ITPR3, HDAC2, SND1, PPIE, MMP14, FTSJ3, NOB1, SYNRG, CSTF3, NOC3L, MRPS2, TMEM33, SMARCA4, THRAP3, CEP131, MACROH2A1, CLTA, DAP3, SSB, HUWE1, PSMD5, RRP12, ATP5F1C, MRPS10, S100A10, GSTP1, ATP6V1A, HSPA4, RRS1, U2AF2, ATP2B1, CLINT1, GART, PLK1, SRSF3, MAP7D1, MGST1, DYNLRB2, RIOK2, FOSL1, MRPL49, UGCG, ELOVL5, GFPT1, RRAS, REPS1, CD63, PRPF40A, DERL1, WWP2, PPM1G, AP3B1, CSTB, AIP, ASNS, UBL4A, AASDHPPT, IPO4, PXN, ETF1, SNRPD1, MAP1LC3B, RHOF, MSMO1, EPHB1, BCL9L, SMC4, DRG1, STXBP3, UMPS, UBR4, FTL, MRPS16, DDX47, SPART, SNRPB2, ATL3, EHD4, RBM7, HCLS1, GTPBP4, AIMP1, VARS1, CSTF1, LIMA1, G0S2, FDFT1, PSME3, PPP6R3, PTRH2, QSOX1, F2, NBR1, RBM8A, AP3D1, DDX19B, ACP1, ATP5PD, LCA5, CTPS1, N4BP2L2, ERBIN, PPIH, KNSTRN, TBC1D15, ASPH, PMS1, TTC14, NEXN, MRPL37, PSMC6, GPX3, RCC2, AP2A1, CPSF2, GJA1, CTNNA1, JAK1, PRKCI, DHX37, SEC61G, TBC1D2, DCTN2, NDFIP1, PRKAG2, EIF4B, F10, SUN2, ITPA, TJP1, DYNLRB1, ZCCHC8, AAR2, BAG6, UBA1, GNL2, STT3B, ACOT7, PHLDB2, CBX1, RANBP2, SNRNP70, XAB2, COPB2, PFDN2, SPATS2L, USP10, NDUFS1, RFC1, LUC7L2, PES1, RALBP1, ACSL4, GTF2H2C, IL6ST, PFDN6, LRRC40, IPO7, FRG1, DDX18, RFTN1, PPP1CC, SNX17, PSMC1, EPB41L2, MOB1B, SF3B6, KLC1, TOMM34, ESYT1, MYO1E, MYO1D, RAB32, RFXAP, LARP1, VANGL1, LMTK2, FSCN1, CPSF6, DSTN, RBMS1, ATP5MF, WASHC2C, NIPSNAP2, GNAS, TRIM21, CSDE1, LRPPRC, COPE, SLC25A12, CAV2, SAR1A, EHD2, NIBAN2, WDCP, NDFIP2, RRBP1, YTHDF2, SNX2, TSLIG3A, PSMD8, AARS1, WDR33, KHSRP, EIF1, SLC4A7, RAE1, ANPEP, PGAM1, CUL4A, EIF3D, KEAP1, S100A16, COIL, TBC1D5, ETV6, PARP4, VAMP7, RIF1, SBNO1, PHLDA2, DDX6, KPNA3, GSK3B, SSR3, SNRNP40, NAT10, KIF23, TUBG1, UPF1, PCID2, SLC7A5, EIF3B, PELO, NKRF, DCTN5, XRN2, TRIP13, SMC3, PRKCD, UTP6, TMX1, MRPS23, HNRNPAB, WDR1, F5, BCCIP, MRPS28, KIF27, AKT2, CASC3, AP2A2, TMEM165, CPNE1, CYRIB, EIF1B, NCLN, SLC43A3, SNX3, PRKAR1A, PICALM, PXDN, PSMD1, LSM12, RTN3, WASHC5, FKBP15, AGPS, NT5E, NUFIP2, PURA, SF3B1, SARS1, ELOVL1, MAP4, MRPS14, ERAL1, MTHFD1L, GRWD1, WASHC2A, PRPF8, HM13, MOV10, PRSS23, GOLT1B, NOC2L, NCAPH, TARBP2, TIMM50, KIF5B, EIF4G2, SRPRB, FAM120A, TMEM59, SF1, DEK, GLMN, SNW1, REEP4, RBBP4, TMED10, TBK1, OPA1, CWC22, OSBPL10, DSG2, HP1BP3, PPP1CA, SCRIB, UFM1, MAP1A, NSUN2, PHLDA1, NUP205, AP3M1, MRPS31, PSMD4, FASTKD2, SLC25A11, CNP, RAB21, ZNF106, BUD31, ZFR, GEMIN7, ITPRIPL2, APC, ORMDL1, DOCK4, PGAM5, BCAS2, ILK, APOBEC3B, ORMDL2, TMEM160, MCM5, FEN1, FMR1, PRRC2C, MRPS17, VBP1, RBM5, DDX21, NCAPG, AGRN, EIF3CL, SRSF1, PSMD6, TM9SF3, SELENOT, MAP1LC3B2, PRKACA, RRM2, CCN1, ARHGEF2, AQR, MYOF, MSH6, SSR4, PRDX5, NEDD4L, NFIB, CGN, SCD, ALG5, COXFA4, NIBAN1, CYC1, CAMK2G, UBE2D2, TOP1, STAM, MRPL41, NUP155, EIF5B, MRPS22, UBE2D3, SMN2, MRPS18C, ATP2C1, PFKM, KIFC1, ATXN2, HNRNPUL2, CHCHD3, FXR2, ENTR1, KIDINS220, NSA2, MTPAP, CHP1, MCM6, B3GALT6, AIMP2, SNRPE, TOMM22, FUBP1, YTHDF3, SUMO1, TMED9, FBXW11, WDR82, ARHGDIA, CTNNB1, SNRPA1, NOP2, PSMC2, CFL2, COL1A2, PFKP, AXL, BASP1, MRPS26, SNRPB, ATG9A, PSMA6, KPNA1, MYO1C, CSTF2T, BCAP31, RAD50, BORA, ARL6IP5, DAD1, CAND1, ACOT9, SAMM50, STOM, ACACA, DIMT1, CBX3, RSL1D1, PRP4K, PTK2, SCFD1, PCYT1A, LAPTM5, MYBBP1A, ARHGEF17, IDI1, RAB18, TNRC6A, RNF149, CPSF1, NCEH1, MAGT1, SF3A1, IRAK1, PRKAG1, ABCD3, SLC2A1, C5, TYMS, H1-10, MOB1A, PDLIM7, RFX7, UBE2I, NFIC, SLC1A5, UBXN1, ACTL6A, OSMR, MRPS21, MIA3, EBP, CDC20, LGALS8, TNS1, RER1, NUDT21, MRPS24, HACD3, CTNND1, KPNA4, EIF3A, HGS, FBXL18, OXSR1, TNPO1, STAU2, GEMIN4, ATP2B4, NPC1, VRK1, HSPH1, PA2G4
